Gene lists read by software from the paper's tables and supplementary files (Rummagene). Names were converted to human gene symbols, whatever the organism studied; row order is not kept.

Genes (233): OLR1, EPYC, NOX4, DHRS9, PKM, NT5E, SERPINB5, TCN1, ASPM, GPRC5A, NRP2, NIBAN1, BNIP3, CEMIP, CTSK, PXDN, MBOAT2, CDH3, OAS1, ADAM9, MXRA5, EDNRA, GP2, CEACAM1, TGFBI, ASAP2, NMU, POSTN, MLPH, ACSL5, S100P, SULF1, CDH11, MCOLN3, DPYSL3, AEBP1, EPHA4, CTNND2, C5, CTRL, ANXA10, ITGB4, NR5A2, MMP9, AGR2, COL3A1, ERO1B, KCNN4, PAK3, GPX8, FN1, SLC22A3, IL1R2, ADAMTS12, DGKH, PNLIPRP1, SLC6A14, CTHRC1, ENO2, INPP4B, ACTA2, CEACAM6, ADAMTS6, SLPI, TMEM45B, CHRM3, DCBLD2, LOXL2, SLC39A5, PLAC8, CP, FGL1, MALL, LEF1, ADAM28, CLDN18, MET, DKK1, SULT1C2, EFNA5, PLAU, COL8A1, KRT19, PCDH7, FOXQ1, KLK1, RUNX2, ECT2, SRPX2, GNMT, LIFR, RAI14, CORIN, ACADL, ST6GALNAC1, SDR16C5, SERPINI2, PLAT, PM20D1, BMAL2, DPP10, SCNN1A, S100A16, EDIL3, DLGAP5, SEMA3C, F11, SLC16A10, AHNAK2, RGN, SULF2, APOL1, MYOF, ANLN, ANXA3, EPHX2, SLC6A6, GUCA1C, MUCL3, GJB2, OSBPL3, THBS2, SLC44A4, ANKRD22, CD109, GABRP, MMP11, MMP1, DDX60, MMP7, COL1A1, KYNU, FGD6, MTMR11, CST2, MMP12, TRIM29, NRG4, TSPAN1, TOP2A, PDK4, CAPG, MT1G, LCN2, TRHDE, GATM, FERMT1, EFNB2, TSPAN8, SCEL, BTG2, ABAT, CTSE, IGF2BP3, TMED6, CCL20, STYK1, SLC1A2, COL5A2, ADAM12, IFI27, TFF1, ABHD17C, PLA2R1, LAMB3, ERO1A, GCNT3, AREG, ERP27, CST1, SLC43A1, ANPEP, MMP14, SYTL2, F8, ALB, IFI44L, GREM1, TNFAIP6, KRT7, FXYD3, COL12A1, COL11A1, RBPJL, NUCB2, HOMER2, TGM2, NPR3, BACE1, TMPRSS4, COL10A1, LAMA3, COMP, PDIA2, VCAN, RHBDL2, VSIG1, MICAL2, PLPP4, PGM2L1, LRRN1, CEACAM5, ELAPOR1, AQP8, GSTA1, ANO1, ITGA2, ETV1, AOX1, TMC5, EPB41L4B, CCL18, ADGRF1, GPHA2, CXCL5, MELK, IGFBP5, BGN, GPX2, FBXO32, SERPINB3, HEPH, FNDC1, FAP, SLC2A1, NQO1, OAS2, LAMC2, EGF, HK2, ITGA3, ANTXR1, ALKAL2
Column: main.nxml--Upregulated_DEGs
Caption: of 236 genes were considered DEG in all the 3 datasets (Figure 1 and **Table 1**)  Total 236 Genes Which Showed Consistent Trend in Up- or Downregulation in Three Microarrays Were Considered DEG in GSE15471, GSE16515, and GSE28735 DatasetsABHD17CACSL5ACTA2ADAM12ADAM28ADAM9ADAMTS12ADAMTS6ADGRF1AEBP1AGR2AHNAK2ANKRD22ANLNANO1ANTXR1ANXA10ANXA3ANXA8L1///ANXA8APOL1AREGARNTL2ASAP2ASPMBGNCAPGCCL18CCL20CD109CDH11CDH3CEACAM1CEACAM5CEACAM6CEMIPCLDN18COL10A1COL11A1COL12A1COL1A1COL3A1COL5A2COL8A1COMPCORINCPCST1CST2CTHRC1CTSECTSKCXCL5DCBLD2DDX60DGKHDHRS9DKK1DLGAP5DPCR1DPYSL3ECT2EDIL3EDNRAEFNA5EFNB2ENO2EPHA4EPYCERO1AETV1FAPFBXO32FCGR3B///FCGR3AFERMT1FGD6FN1FNDC1FOXQ1FXYD3GABRPGCNT3GJB2GPRC5AGPX2GPX8GREM1HEPHHK2IFI27IFI44LIGF2BP3IGFBP5IL1R2INPP4BITGA2ITGA3ITGB4KCNN4KRT19KRT7KYNULAMA3LAMB3LAMC2LCN2LEF1LOXL2LRRN1MALLMBOAT2MELKMETMICAL2MLPHMMP1MMP11MMP12MMP14MMP7MMP9MTMR11MXRA5MYOFNMUNOX4NPR3NQO1NRP2NT5EOAS1OAS2OLR1OSBPL3PCDH7PGM2L1PKMPLA2R1PLAC8PLATPLAUPLPP4POSTNPXDNRAI14RHBDL2RUNX2S100A16S100PSCELSCNN1ASDR16C5SEMA3CSERPINB3SERPINB5SLC22A3SLC2A1SLC44A4SLC6A14SLC6A6SLPISRPX2ST6GALNAC1STYK1SULF1SULF2SULT1C2SYTL2TCN1TFF1TGFBITGM2THBS2TMC5TMEM45BTMPRSS4TNFAIP6TOP2ATRIM29TSPAN1TSPAN8VCANVSIG1Downregulated DEGsABATACADLALBANPEPAOX1AQP12B///AQP12AAQP8BACE1BNIP3BTG2C5CHRM3CTNND2CTRLDPP10EGFEPB41L4BEPHX2ERO1BERP27F11F8FAM129AFAM150BFGL1GATMGNMTGP2GPHA2GSTA1GUCA1CHOMER2KIAA1324KLK1LIFRMCOLN3MT1GNR5A2NRG4NUCB2PAK3PDIA2PDK4PM20D1PNLIPRP1RBPJLRGNSERPINI2SLC16A10SLC1A2SLC39A5SLC43A1TMED6TRHDE

Paper: PMC6154866
